Gene lists read by software from the paper's tables and supplementary files (Rummagene). Names were converted to human gene symbols, whatever the organism studied; row order is not kept.

Genes (6): BAG3, FLNC, HSPB7, KCNIP1, SGO1, VCL
Column: fcvm-05-00060.nxml--Gene_s
Caption: surveys, focusing on heart diseases, already used zebrafish to prove their initial findings. Table **1**  Genome-Wide Studies using the zebrafish model to validate the causality of candidate genesHSPB7BAG3FLNCKCNIP1VCLSGOL1HBEGF, IK, SRA1

Paper: PMC5992778
